Gene lists read by software from the paper's tables and supplementary files (Rummagene). Names were converted to human gene symbols, whatever the organism studied; row order is not kept.

Genes (9): APC CASP8 CDKN2A FAT1 FBXW7 LRP1B NOTCH1 TGFBR2 TP53
Column: AOS-84-43778.nxml-Table_2-Genes

Genes (12): ARID2 CBL CIC CREBBP EPHB6 ESR1 IGF2R LRP1B NF1 PTPRT SETD2 TET2
Column: AOS-84-43778.nxml-Table_3-Genes

Paper: PMC12147670
